Paper: PMC9034016
Source: Rummagene, which extracts columns of genes from supplementary tables. Genes are given as human symbols even where the study used another organism, and not in the table's order.

Column: mmc2.xls-Table_S9-Table_S9_The_expression_pattern_and_m6A_modification_status_of_cs-TFs
Caption: Supplementary data 2
Genes (92): ARID4B ARID5A ATF5 BACH1 BATF3 BAZ1A BCL6 BMAL1 BTAF1 CREBRF ELF1 ELF4 ELK4 ENY2 EPAS1 ETV7 EZH2 FGF2 FOXF1 GTF2B HDX HIF1A HIVEP1 HMGB2 HTATIP2 ID1 IRF1 IRF2 IRF2BP2 IRF7 JUNB KLF4 KLF6 KLF9 LDB1 LITAF LMO4 LPIN2 LZTS2 MAX MED13L MEF2C MIER3 MSX1 NCOA7 NFAT5 NFKBIZ NOTCH1 NR2F2 NR3C1 NR4A2 NR4A3 PHF20 PLAG1 PPARA PRDM8 PSIP1 PTCH1 RELA RNF138 RUNX3 SALL1 SCAI SERTAD1 SHOX2 SIAH2 SMARCA5 SOX12 SP110 SUFU TBX3 TEAD3 TFAP4 TFDP2 TGIF1 TOX2 TP53 TTK UNKL USF1 WWTR1 XBP1 ZBTB43 ZEB2 ZFP36L2 ZFPM2 ZHX1 ZNF362 ZNF436 ZNF703 ZNF814 ZNFX1
